Paper: PMC4901439
Source: Rummagene, which extracts columns of genes from supplementary tables. Genes are given as human symbols even where the study used another organism, and not in the table's order.

Column: 13059_2016_990_MOESM1_ESM.xls-TableS2_TCGA_GBM_DiffExpRBPs-ENSEMBL_ID
Genes (350): A1CF, AARS1, ADAD2, ADARB1, ADARB2, AEN, AFF2, AFF3, AIMP2, ALYREF, ANG, APOBEC3F, APOBEC3G, ARHGEF28, ASH1L, ATXN1, AUH, AZGP1, BARD1, BRCA1, BZW1, BZW2, CALR, CALR3, CARHSP1, CAVIN1, CDC40, CELF2, CELF3, CELF4, CELF5, CELF6, CLK4, CNP, CPEB1, CPEB2, CPEB3, CPEB4, CRYZ, CTIF, DCAF13, DCPS, DDX24, DDX25, DDX39A, DDX4, DDX49, DDX60, DDX60L, DHX40, DICER1, DUS3L, DYNC1H1, DZIP1L, DZIP3, EEF1A1, EEF1A2, EEF1AKMT2, EEF1B2, EEF1D, EIF3I, EIF4A2, EIF4A3, EIF4E, EIF4E1B, EIF4E3, EIF4G3, EIF5A, EIF5A2, EIF5AL1, ELAVL2, ELAVL3, ELAVL4, EMG1, ENDOU, ENOX1, ERI1, ERN2, ESRP2, EXO1, EZH2, FAU, FBL, FBLL1, FTO, FXR2, G3BP2, GEMIN7, GTPBP1, HABP4, HBS1L, HELZ2, HENMT1, HINT3, HNRNPAB, HNRNPUL2, IFIH1, IFIT3, IGF2BP1, IGF2BP2, IGF2BP3, ILF2, INTS12, INTS6L, INTS9, ISG20, JAKMIP1, KHDRBS2, LARP1, LARP6, LIN28A, LSM10, LSM11, LSM5, LSM7, LSM8, MAGOH, MAGOHB, MARF1, MBNL2, MECP2, METTL1, MEX3A, MEX3C, MEX3D, MIF4GD, MOV10, MOV10L1, MRPL11, MRPL12, MRPL13, MRPL23, MRPL36, MRPL42, MRPL52, MRPL58, MRPS12, MRPS33, MRPS6, MSI1, NCBP2L, NIFK, NIP7, NKRF, NOLC1, NOP10, NOVA2, NPM1, NPM2, NPM3, NSUN6, NSUN7, NUDT16L1, NXF3, NXT1, NXT2, OAS1, OAS2, OAS3, OASL, PABPC1, PABPC1L, PABPC1L2A, PABPC1L2B, PABPC4L, PAIP2B, PARP12, PARP4, PATL2, PCBP3, PHF5A, PIWIL1, PLD6, PNLDC1, PNO1, POLR2G, POLR2J, POLR2L, POP5, PPARGC1A, PPARGC1B, PPIH, PRIM1, PSTK, PTBP1, PTBP2, PTCD1, PTRHD1, QARS1, R3HDM1, R3HDM2, RALYL, RANBP17, RANBP2, RAVER1, RBFOX1, RBFOX2, RBFOX3, RBM11, RBM24, RBM3, RBM38, RBM43, RBM46, RBM47, RBMS1, RBPMS, REXO2, RIGI, RNASE10, RNASE2, RNASE3, RNASE6, RNASEH2A, RNASET2, RNF17, RNPC3, RP9, RPL10, RPL10A, RPL10L, RPL12, RPL13, RPL13A, RPL18, RPL18A, RPL19, RPL22L1, RPL23, RPL23A, RPL24, RPL26L1, RPL27, RPL27A, RPL28, RPL29, RPL30, RPL32, RPL35, RPL35A, RPL36, RPL39, RPL5, RPL7, RPL7A, RPL8, RPLP0, RPLP1, RPLP2, RPP25, RPP40, RPS11, RPS12, RPS13, RPS14, RPS15, RPS15A, RPS16, RPS17, RPS19, RPS2, RPS20, RPS21, RPS26, RPS27, RPS27A, RPS27L, RPS28, RPS29, RPS3, RPS3A, RPS4X, RPS5, RPS6, RPS7, RPS8, RPS9, RPSA, RRP9, RUVBL1, SAMHD1, SECISBP2L, SF3A2, SF3B4, SF3B5, SF3B6, SIDT1, SMAD1, SMAD7, SMG1, SNRNP40, SNRPB, SNRPC, SNRPD2, SNRPE, SNRPF, SNRPG, SNRPN, SRBD1, SRPK2, SRRM3, SRRM4, SRSF5, STAU2, STRBP, TARBP1, TARS3, TDRD1, TDRD5, TDRD6, TDRD9, TENT4B, TENT5A, TERT, THOC6, TLR3, TLR7, TLR8, TNRC6B, TNRC6C, TRIM21, TRPT1, TRUB1, TSEN34, TSFM, TSR2, UBA52, UHMK1, UPF2, USP39, WRAP53, XRN2, YBX1, YBX2, YBX3, ZC3H12A, ZC3H12B, ZC3H13, ZC3H6, ZC3H7B, ZC3H8, ZC3HAV1, ZC3HAV1L, ZC3HC1, ZCCHC2, ZFC3H1, ZFP36L1, ZFP36L2, ZFR2, ZNF638

Column: 13059_2016_990_MOESM1_ESM.xls-TableS2_TCGA_GBM_DiffExpRBPs-GENE_SYMBOL
Genes (353): A1CF, AARS1, ADAD2, ADARB1, ADARB2, AEN, AFF2, AFF3, AIMP2, ALYREF, ANG, APOBEC3F, APOBEC3G, ARHGEF28, ASH1L, ATXN1, AUH, AZGP1, BARD1, BRCA1, BZW1, BZW2, CALR, CALR3, CARHSP1, CAVIN1, CDC40, CELF2, CELF3, CELF4, CELF5, CELF6, CLK4, CNP, CPEB1, CPEB2, CPEB3, CPEB4, CRYZ, CTIF, DCAF13, DCPS, DDX24, DDX25, DDX39A, DDX4, DDX49, DDX60, DDX60L, DHX40, DICER1, DUS3L, DYNC1H1, DZIP1L, DZIP3, EEF1A1, EEF1A2, EEF1AKMT2, EEF1B2, EEF1D, EIF3I, EIF4A2, EIF4A3, EIF4E, EIF4E1B, EIF4E3, EIF4G3, EIF5A, EIF5A2, EIF5AL1, ELAVL2, ELAVL3, ELAVL4, EMG1, ENDOU, ENOX1, ERI1, ERN2, ESRP2, EXO1, EZH2, FAU, FBL, FBLL1, FTO, FXR2, G3BP2, GEMIN7, GTPBP1, HABP4, HBS1L, HELZ2, HENMT1, HINT3, HNRNPAB, HNRNPUL2, IFIH1, IFIT3, IGF2BP1, IGF2BP2, IGF2BP3, ILF2, INTS12, INTS6L, INTS9, ISG20, JAKMIP1, KHDRBS2, LARP1, LARP6, LIN28A, LSM10, LSM11, LSM5, LSM7, MAGOH, MAGOHB, MARF1, MBNL2, MECP2, METTL1, MEX3A, MEX3C, MEX3D, MIF4GD, MOV10, MOV10L1, MRPL11, MRPL12, MRPL13, MRPL23, MRPL36, MRPL42, MRPL52, MRPL58, MRPS12, MRPS33, MRPS6, MSI1, NAA38, NCBP2L, NIFK, NIP7, NKRF, NOLC1, NOP10, NOVA2, NPM1, NPM2, NPM3, NSUN6, NSUN7, NUDT16L1, NXF2, NXF2B, NXF3, NXT1, NXT2, OAS1, OAS2, OAS3, OASL, PABPC1, PABPC1L, PABPC1L2A, PABPC1L2B, PABPC4L, PAIP2B, PARP12, PARP4, PATL2, PCBP3, PHF5A, PIWIL1, PLD6, PNLDC1, PNO1, POLR2G, POLR2J, POLR2L, POP5, PPARGC1A, PPARGC1B, PPIH, PRIM1, PSTK, PTBP1, PTBP2, PTCD1, PTRHD1, R3HDM1, R3HDM2, RALYL, RANBP17, RANBP2, RAVER1, RBFOX1, RBFOX2, RBFOX3, RBM11, RBM24, RBM3, RBM38, RBM43, RBM46, RBM47, RBMS1, RBPMS, RDM1, REXO2, RIGI, RNASE10, RNASE2, RNASE3, RNASE6, RNASEH2A, RNASET2, RNF17, RNPC3, RP9, RPL10, RPL10A, RPL10L, RPL12, RPL13, RPL13A, RPL18, RPL18A, RPL19, RPL22L1, RPL23, RPL23A, RPL24, RPL26L1, RPL27, RPL27A, RPL28, RPL29, RPL30, RPL32, RPL35, RPL35A, RPL36, RPL39, RPL5, RPL7, RPL7A, RPL8, RPLP0, RPLP1, RPLP2, RPP25, RPP40, RPS11, RPS12, RPS13, RPS14, RPS15, RPS15A, RPS16, RPS17, RPS19, RPS2, RPS20, RPS21, RPS26, RPS27, RPS27A, RPS27L, RPS28, RPS29, RPS3, RPS3A, RPS4X, RPS4Y2, RPS5, RPS6, RPS7, RPS8, RPS9, RPSA, RRP9, RUVBL1, SAMHD1, SECISBP2L, SF3A2, SF3B4, SF3B5, SF3B6, SIDT1, SMAD1, SMAD7, SMG1, SNRNP40, SNRPB, SNRPC, SNRPD2, SNRPE, SNRPF, SNRPG, SNRPN, SRBD1, SRPK2, SRRM3, SRRM4, SRSF5, STAU2, STRBP, TARBP1, TARS3, TDRD1, TDRD5, TDRD6, TDRD9, TENT4B, TENT5A, TERT, THOC6, TLR3, TLR7, TLR8, TNRC6B, TNRC6C, TRIM21, TRPT1, TRUB1, TSEN34, TSFM, TSR2, UBA52, UHMK1, UPF2, USP39, WRAP53, XRN2, YBX1, YBX2, YBX3, ZC3H12A, ZC3H12B, ZC3H13, ZC3H6, ZC3H7B, ZC3H8, ZC3HAV1, ZC3HAV1L, ZC3HC1, ZCCHC2, ZFC3H1, ZFP36L1, ZFP36L2, ZFR2, ZNF638

Column: 13059_2016_990_MOESM1_ESM.xls-TableS3_GSCs_DiffExpRBPs-ENSEMBL_ID
Genes (356): ABCE1, ADAT3, AFF1, AFF2, AFF3, AGFG1, AGO4, AIMP1, AIMP2, AKAP1, ALYREF, ANGEL1, ANKHD1, ASCC1, AZGP1, BAZ2B, BCLAF3, BMS1, BRIX1, BZW2, C1QBP, CALR, CAPRIN1, CARS1, CCDC59, CCDC86, CCNT1, CCNT2, CELF1, CLK1, CLK4, CMSS1, CNOT9, CPEB4, CRYZ, CTU2, DAP3, DARS1, DAZL, DDX17, DDX21, DDX25, DDX3X, DDX3Y, DDX55, DDX6, DHX16, DHX30, DHX32, DKC1, DNMT1, DNTTIP2, DUS1L, DUS4L, DZIP1L, EFTUD2, EIF1AY, EIF2AK1, EIF2AK4, EIF3B, EIF3K, EIF4A2, EIF4B, EIF4ENIF1, EIF4G1, EIF4G3, EIF5B, EIF6, ELAVL2, ELAVL4, ENDOV, ESRP1, EXO1, EXOSC1, EXOSC2, EXOSC7, EXOSC9, FAM120B, FARSA, FARSB, FASTK, FASTKD3, FASTKD4, FUBP3, GARS1, GNL2, GNL3, GPATCH4, GTPBP10, GTPBP3, GTPBP4, HABP4, HARS1, HELZ, HENMT1, HINT3, HNRNPA1, HNRNPAB, HNRNPL, IARS1, IARS2, IGF2BP2, IMP4, INTS1, INTS3, INTS5, INTS6, IPO4, IPO7, ISG20, KARS1, KGD4, KHDC1, KRR1, LARP1, LARS1, LRPPRC, LSG1, LSM12, LSM3, LSM6, LSM8, LUC7L3, MAGOH, MAGOHB, METTL2A, METTL2B, MEX3C, MRM2, MRPL20, MRPL21, MRPL22, MRPL23, MRPL28, MRPL32, MRPL33, MRPL34, MRPL35, MRPL36, MRPL37, MRPL4, MRPL42, MRPL47, MRPL48, MRPL51, MRPL52, MRPL53, MRPL55, MRPL58, MRPS12, MRPS15, MRPS17, MRPS18C, MRPS2, MRPS24, MRPS25, MRPS27, MRPS33, MRPS34, MRPS5, MRPS6, MRPS9, MSI2, MTHFSD, MTIF2, MTIF3, MTPAP, NAA38, NAF1, NANOS1, NANOS3, NARS2, NAT10, NCBP1, NHP2, NIP7, NOB1, NOC2L, NOC3L, NOL3, NOL7, NOM1, NOP10, NOP14, NOP16, NOP2, NOP58, NPM2, NPM3, NSUN2, NSUN5, NUDT16L1, NUP42, NXF3, NXT1, NYNRIN, OAS3, PA2G4, PAIP2, PATL2, PES1, PHF5A, PIH1D1, PIN4, PINX1, PNO1, POP7, PPAN, PPIH, PPRC1, PRDX1, PRKDC, PRPF40A, PRPF40B, PRPF8, PSIP1, PSMA1, PTBP1, PTBP2, PTBP3, PTCD1, PTCD2, PURA, PURG, PUS1, PUS7, PUSL1, R3HDM2, RANBP2, RAVER1, RBM26, RBM27, RBM28, RBM34, RBM38, RBM39, RBM44, RBM4B, RBM5, RBM6, RBMS1, RBPMS, RC3H1, REXO1, RIOK1, RIOK3, RNASE12, RNASEH2A, RNASEH2B, RNASET2, RPF2, RPL12, RPL35, RPL36, RPL36AL, RPL37, RPL4, RPP38, RPS12, RPS2, RPS21, RPS3, RPS4X, RPS4Y1, RRP1, RRP12, RRP1B, RSL1D1, RSRC1, RUVBL1, SARS1, SBDS, SCAF8, SEPSECS, SERBP1, SETD7, SETX, SF3B1, SIDT2, SLIRP, SMAD6, SMG1, SMN1, SMN2, SNRNP40, SNRPA, SNRPA1, SNRPB, SNRPB2, SNRPD1, SNRPD3, SNRPE, SNRPF, SNRPG, SPATS2L, SRA1, SREK1, SRPRA, SRSF4, SRSF9, SSU72, SURF6, TARS2, TARS3, TBL3, TCERG1, TDRD3, TENT2, TENT4A, TEP1, TERT, TFB1M, TFB2M, THOC5, THUMPD3, TRIT1, TRMT2A, TRMT6, TRMT61B, TTF2, TUFM, TYW1, U2SURP, UBA52, UNKL, URB1, USB1, USP39, UTP14A, UTP14C, UTP18, VARS1, WBP4, WDR12, WDR43, XPO1, XPOT, XRN2, YARS1, YBX3, YTHDC1, YTHDF3, ZC3H12A, ZC3H18, ZC3H6, ZC3HAV1, ZCCHC14, ZCCHC2, ZCRB1, ZFP36L1, ZFP36L2, ZNF106, ZNF346, ZNF598, ZNF638, ZRANB2

Column: 13059_2016_990_MOESM1_ESM.xls-TableS3_GSCs_DiffExpRBPs-GENE_SYMBOL
Genes (357): ABCE1, ADAT3, AFF1, AFF2, AFF3, AGFG1, AGO4, AIMP1, AIMP2, AKAP1, ALYREF, ANGEL1, ANKHD1, ASCC1, AZGP1, BAZ2B, BCLAF3, BMS1, BOP1, BRIX1, BZW2, C1QBP, CALR, CAPRIN1, CARS1, CCDC59, CCDC86, CCNT1, CCNT2, CELF1, CLK1, CLK4, CMSS1, CNOT9, CPEB4, CRYZ, CTU2, DAP3, DARS1, DAZL, DDX17, DDX21, DDX25, DDX3X, DDX3Y, DDX55, DDX6, DHX16, DHX30, DHX32, DKC1, DNMT1, DNTTIP2, DUS1L, DUS4L, DZIP1L, EFTUD2, EIF1AY, EIF2AK1, EIF2AK4, EIF3B, EIF3K, EIF4A2, EIF4B, EIF4ENIF1, EIF4G1, EIF4G3, EIF5B, EIF6, ELAVL2, ELAVL4, ENDOV, ESRP1, EXO1, EXOSC1, EXOSC2, EXOSC7, EXOSC9, FAM120B, FARSA, FARSB, FASTK, FASTKD3, FASTKD4, FUBP3, GNL2, GNL3, GPATCH4, GTPBP10, GTPBP3, GTPBP4, HABP4, HARS1, HELZ, HENMT1, HINT3, HNRNPA1, HNRNPAB, HNRNPL, IARS1, IARS2, IGF2BP2, IMP4, INTS1, INTS3, INTS5, INTS6, IPO4, IPO7, ISG20, KARS1, KGD4, KHDC1, KRR1, LARP1, LARS1, LRPPRC, LSG1, LSM12, LSM3, LSM6, LUC7L3, MAGOH, MAGOHB, METTL2A, METTL2B, MEX3C, MRM1, MRM2, MRPL20, MRPL21, MRPL22, MRPL23, MRPL28, MRPL32, MRPL33, MRPL34, MRPL35, MRPL36, MRPL37, MRPL4, MRPL42, MRPL47, MRPL48, MRPL51, MRPL52, MRPL53, MRPL55, MRPL58, MRPS12, MRPS15, MRPS17, MRPS18C, MRPS2, MRPS24, MRPS25, MRPS27, MRPS33, MRPS34, MRPS5, MRPS6, MRPS9, MSI2, MTHFSD, MTIF2, MTIF3, MTPAP, NAA38, NAF1, NANOS1, NANOS3, NARS2, NAT10, NCBP1, NHP2, NIP7, NOB1, NOC2L, NOC3L, NOL12, NOL3, NOL7, NOM1, NOP10, NOP14, NOP16, NOP2, NOP58, NPM2, NPM3, NSUN2, NSUN5, NUDT16L1, NUP42, NXF3, NXT1, NYNRIN, OAS3, PA2G4, PAIP2, PATL2, PES1, PHF5A, PIH1D1, PIN4, PINX1, PNO1, POP7, PPAN, PPIH, PPRC1, PRDX1, PRKDC, PRPF40A, PRPF40B, PRPF8, PSIP1, PSMA1, PTBP1, PTBP2, PTBP3, PTCD1, PTCD2, PURA, PURG, PUS1, PUS7, PUSL1, R3HDM2, RANBP2, RAVER1, RBM26, RBM27, RBM28, RBM34, RBM38, RBM39, RBM44, RBM4B, RBM5, RBM6, RBMS1, RBPMS, RC3H1, REXO1, RIOK1, RIOK3, RNASE12, RNASEH2A, RNASEH2B, RNASET2, RPF2, RPL12, RPL35, RPL36, RPL36AL, RPL37, RPL4, RPP38, RPS12, RPS2, RPS21, RPS3, RPS4X, RPS4Y1, RRP1, RRP12, RRP1B, RSL1D1, RSRC1, RUVBL1, SBDS, SCAF8, SEPSECS, SERBP1, SETD7, SETX, SF3B1, SIDT2, SLIRP, SMAD6, SMG1, SMN1, SMN2, SNRNP40, SNRPA, SNRPA1, SNRPB, SNRPB2, SNRPD1, SNRPD3, SNRPE, SNRPF, SNRPG, SPATS2L, SRA1, SREK1, SRPRA, SRSF4, SRSF9, SSU72, SURF6, TAF15, TARS2, TARS3, TBL3, TCERG1, TDRD3, TENT2, TENT4A, TEP1, TERT, TFB1M, TFB2M, THOC5, THUMPD3, TRIT1, TRMT2A, TRMT6, TRMT61B, TTF2, TUFM, TYW1, U2SURP, UBA52, UNKL, URB1, USB1, USP39, UTP14A, UTP14C, UTP18, VARS1, WBP4, WDR12, WDR43, XPO1, XPOT, XRN2, YARS1, YBX3, YTHDC1, YTHDF3, ZC3H12A, ZC3H18, ZC3H6, ZC3HAV1, ZCCHC14, ZCCHC2, ZCRB1, ZFP36L1, ZFP36L2, ZNF106, ZNF346, ZNF598, ZNF638, ZRANB2

Column: 13059_2016_990_MOESM1_ESM.xls-TableS4_GBM_TCGA_vs_GTEx-GBM_Samples_from_TCGA_vs_Normal_Brain_Samples_from_GTEx; 13059_2016_990_MOESM1_ESM.xls-TableS4_GBM_TCGA_vs_GTEx-Unnamed_1; 13059_2016_Article_990.nxml--Ensemble_ID
Caption: The 2**1**  Summary of functional assays resultsU251AIMP2ALYREFCALREXO1ISG20MAGOHMAGOHBMRPS12MRPS33NIP7NXT1OAS3PPIHRBMS1RNASEH2ARNASET2RUVBL1SNRPBSNRPGYBX3XRN2
Genes (21): AIMP2, ALYREF, CALR, EXO1, ISG20, MAGOH, MAGOHB, MRPS12, MRPS33, NIP7, NXT1, OAS3, PPIH, RBMS1, RNASEH2A, RNASET2, RUVBL1, SNRPB, SNRPG, XRN2, YBX3
